Paper: PMC2913987
Source: Rummagene, which extracts columns of genes from supplementary tables. Genes are given as human symbols even where the study used another organism, and not in the table's order.

Column: 1476-4598-9-193.nxml--Gene_Symbol
Caption: representing a mouse and human tumor signature associated with TP53 mutation (51-gene signature) (Table **2**)  Mouse and human tumor signaturesMouse and human tumor signature associated with TP53 mutation1: 51-gene signatureACTL6AASF1BAURKABIRC5BLMBUB1C21orf45CCNA2CDC2CDC20CDC45LCDC6CDC7CDCA3CDCA8CDKN3CDT1CENPACENPECEP55CHEK1CKS2CTPSDEPDC1FEN1FOXM1GMPSHMMRKIF2CKIF4AKIFC1KPNA2MAD2L1MCM2MCM3MCM4MCM5MCM7MLF1IPNCAPHNDC80PLK1PLSCR1PRC1RAD54LTFDP2TMEM48TOP2ATPX2TRIP13UBE2CMouse and human tumor signature associated with poor prognosis2: 26-gene sinatureAURKA*AURKBBIRC5*BUB1*BUB1BCCNA2*CDC2*CDC20*CDKN3*CENPA*CHEK1*CKS1BCKS2*H2AFZHMMR*KIF11KIF2C*KPNA2*MAD2L1*MCM4*NCAPH*PLK1*PLK4TOP2A*TPX2*UBE2C*
Genes (56): ACTL6A, ASF1B, AURKA, AURKB, BIRC5, BLM, BUB1, BUB1B, CCNA2, CDC20, CDC45, CDC6, CDC7, CDCA3, CDCA8, CDKN3, CDT1, CENPA, CENPE, CENPU, CEP55, CHEK1, CKS1B, CKS2, CTPS1, DEPDC1, FEN1, FOXM1, GMPS, H2AZ1, HMMR, KIF11, KIF2C, KIF4A, KIFC1, KPNA2, MAD2L1, MCM2, MCM3, MCM4, MCM5, MCM7, MIS18A, NCAPH, NDC1, NDC80, PLK1, PLK4, PLSCR1, PRC1, RAD54L, TFDP2, TOP2A, TPX2, TRIP13, UBE2C
